Paper: PMC12375500
Gene lists read by software from the paper's tables and supplementary files (Rummagene). Names were converted to human gene symbols, whatever the organism studied; row order is not kept.

Column: 41388_2025_Article_3449.nxml-Table_1-Unnamed_0
Genes (10): AXIN2 BTRC DKK3 FZD1 FZD3 FZD8 RUNX1 RUNX2 SMO WNT5A

Column: 41388_2025_3449_MOESM1_ESM.xlsx-DBP_up-gene
Genes (897): AACS AASDH ABCA3 ABCC10 ABHD14B ABHD2 ABL2 ABRAXAS2 ACACA ACER3 ACSL3 ACTN1 ACTN4 ACTR3 ACVR1B ACVR2B ADAM10 ADAM19 ADAM9 ADAMTSL5 ADCY7 ADCY9 ADGRA3 ADGRG6 ADIPOR2 AFAP1 AFF4 AGO1 AGPAT3 AGPAT5 AGTRAP AHNAK2 AKAP11 AKAP12 AKAP9 ALCAM ALDH1L2 ALG10 AMFR AMIGO2 AMZ2 ANGEL1 ANKIB1 ANKRD50 ANLN ANO6 ANTXR1 ANTXR2 APC APH1A APLP2 APMAP ARHGAP5 ARHGEF17 ARL6IP6 ASAH1 ASH1L ASPH ASXL1 ATAD1 ATF3 ATF6 ATL3 ATP11A ATP11B ATP13A3 ATP2A2 ATP2B4 ATP2C1 ATP5F1C ATP5MC2 ATP6AP1 ATP6AP2 ATP8B2 AXL B2M B4GALNT1 B4GALT1 B4GALT3 B4GALT6 BAZ1B BCL2L1 BCL9L BEND4 BFAR BLTP1 BLTP2 BLTP3A BMPR2 BPNT2 BRAF BRD4 BSG BTBD7 C6orf120 C6orf62 C6orf89 CA11 CALU CANT1 CANX CAPNS1 CASC3 CASD1 CAV1 CAV2 CBL CCDC47 CCDC6 CCN2 CCNB1IP1 CCNK CCNT1 CCPG1 CD276 CD44 CD47 CD55 CD59 CD68 CD99L2 CDC25A CDC42EP3 CDC50A CDCP1 CDS2 CEP55 CEPT1 CERS2 CERS5 CERS6 CFL2 CHD4 CHRNB1 CHST11 CHST15 CHSY1 CIZ1 CKAP4 CKAP5 CLCN3 CLCN5 CLDN1 CLDN12 CLDND1 CLIP3 CLMP CLSTN3 CMIP CMTM3 CMTM4 CMTM6 CNN3 CNOT6L CNPY3 COLGALT1 CPM CPSF2 CREB3L1 CREBBP CREBL2 CREG1 CRIM1 CRTAP CRTC3 CTDSPL CTSB CTSC CYB5R3 CYBRD1 CYP2U1 CYTH3 DAG1 DCAF10 DCBLD2 DCP1A DCTD DDR2 DENND5B DERL1 DFFA DIAPH1 DISP2 DKK3 DNAJC10 DNAJC3 DNASE2 DPAGT1 DPY19L1 DPY19L3 DPY19L4 DRAM2 DSC2 DSC3 DSG2 DST DYRK1A EAF1 EDEM3 EEF2K EFCAB14 EGFR EIF2A EIF2S3B EIF3D EIF3F ELK3 ELOVL1 ELOVL5 ELOVL7 EMP1 ENTPD5 EPG5 EPHA2 EPOR ERAP1 ERCC2 ERFE ERGIC2 ERLEC1 ERLIN1 ERLIN2 ERMP1 ERN1 ERO1B ERRFI1 ESYT2 ETS1 ETV5 F11R F2R F2RL1 FADS1 FADS2 FAF2 FAM114A1 FAM20B FAM234B FAM8A1 FAT1 FBN1 FBXL18 FBXL5 FBXO45 FEM1B FGF5 FGFRL1 FKBP14 FKBP9 FLNB FMNL2 FN1 FOXJ2 FOXK1 FOXO4 FSTL1 FTCD FTL FUT8 FXYD5 FYTTD1 FZD6 G0S2 GABARAPL1 GABRB3 GALC GALNT1 GALNT10 GAPVD1 GART GJC1 GLG1 GLT8D1 GLUD2 GMPS GNAI2 GNB4 GNPDA2 GNS GOLM2 GPATCH11 GPR107 GPRC5A GRIN2D GRINA GRPEL2 GXYLT1 H1-0 H6PD HACD2 HACD3 HBEGF HBS1L HCFC1R1 HDGFL3 HEBP1 HECTD1 HEG1 HERPUD2 HEXB HIP1 HIPK1 HIVEP1 HIVEP2 HLA-B HLA-E HNRNPUL1 HS2ST1 HSD17B11 HSDL1 HSPA13 HSPB8 IARS2 ICMT ID4 IFITM1 IFNGR1 IFRD1 IKBIP IL13RA1 IL6ST INA INAFM2 INSR INTS13 IPO5 IQGAP1 ITGA5 ITGA6 ITGB1 ITGB5 ITM2B ITM2C ITPRIP ITPRIPL2 JADE2 JAM3 JKAMP JMJD1C KAT6B KCMF1 KCNMA1 KCNQ5 KDELR1 KGD4 KHNYN KIAA0319L KIAA1549L KIAA1671 KIF5C KIRREL1 KLF11 KMT2A KMT2B KMT2D KPNA1 KPNA4 LAMP2 LAMP3 LAPTM4B LCLAT1 LCOR LDLR LDLRAD3 LEPROT LGALS1 LGR4 LIFR LMAN1 LMAN2 LMAN2L LMBRD2 LMTK2 LNPEP LOXL2 LPCAT3 LPCAT4 LRIG2 LRP11 LRP6 LRP8 LRPAP1 LRRC8D LTA4H LTAP1 LUZP1 LYSET M6PR MAFG MAN2A1 MAN2A2 MAN2B2 MANEA MANEAL MAP1B MAP4K4 MAPK6 MAPKAP1 MARVELD1 MBOAT2 MBTPS1 MBTPS2 MDH2 MDM4 MDN1 MED13 MED13L MED14 MED15 MEIOC MET MFAP3 MGA MGAT4B MGAT5 MICAL2 MICALL1 MICB MIDEAS MIER2 MINPP1 MKI67 MKRN1 MLEC MLLT10 MMADHC MME MMGT1 MOAP1 MPPE1 MPZL1 MR1 MRPL21 MRPS18B MSL2 MTCL2 MTHFD2 MTMR4 MTR MTX3 MXRA7 MYADM MYDGF MYH9 N4BP1 NACA2 NBR1 NCEH1 NCKAP1 NCOR1 NCOR2 NCR3LG1 NDC1 NDFIP1 NDRG3 NDST1 NECAP2 NECTIN1 NECTIN2 NECTIN3 NEK9 NEMP1 NETO2 NF1 NFAT5 NFIC NGRN NIBAN1 NIPA1 NIPA2 NIPAL3 NMD3 NNT NOMO2 NONO NPC1 NR2F6 NRIP1 NRM NSD1 NSD3 NT5E NTM NUP155 OAF ORAI1 ORMDL1 OSBPL9 OSER1 OSMR OSTM1 P2RX5 P4HA1 P4HA2 PACC1 PAK2 PALS1 PAM PAQR3 PAQR7 PARM1 PARP4 PCNX1 PCNX4 PCYOX1 PDIA6 PDP1 PDPR PDS5A PDZD8 PEA15 PEG10 PEPD PERP PGAP1 PGM1 PHC1 PHC3 PHF13 PIGN PIGS PIGT PLAT PLBD1 PLIN2 PLOD2 PLOD3 PLP2 PLPP5 PLPP6 PLPPR2 PLXNA1 PMAIP1 PMP22 PNKD POFUT1 POFUT2 POFUT4 POGLUT1 POGZ POLR2D POM121C POMK POPDC1 PPM1A PPP1R18 PPP1R9B PPP2R5C PPP2R5D PPRC1 PPT1 PRCP PRDM4 PRDX4 PRELID3B PRKRA PRNP PROSER1 PRR11 PRR13 PRR36 PRSS23 PSEN1 PSMA1 PSMA4 PTER PTPN11 PTPRA PTPRJ PTPRS PTTG1IP QSOX1 R3HDM2 RAB3GAP1 RAB7A RALGAPB RANBP1 RANBP2 RAP2A RB1CC1 RBM33 RBM38 RBPMS2 RDH11 REEP3 RELL1 RETREG2 RETREG3 REV3L RFC1 RHBDD1 RHBDD2 RIF1 RIPK2 RNF123 RNF13 RNF130 RNF24 RNF6 RNMT RNPS1 RO60 ROBO1 RPL22 RPL6 RPN2 RRBP1 RTN3 RTN4 RTRAF RUNX1 S100A16 S1PR2 SACK1G SACS SAMD8 SARAF SASH1 SAV1 SCAMP1 SCAMP2 SCAMP3 SCAMP4 SCARB1 SCARB2 SCN8A SCRN1 SDC1 SDC4 SEC11A SEC14L1 SEC23B SEC24A SEC61A1 SEL1L3 SELENON SELENOS SEMA4D SEMA4G SEMA6A SENP3 SEPTIN8 SERINC2 SERINC3 SERINC5 SERPINE2 SERPINH1 SERTAD2 SESTD1 SETD5 SETX SFRP1 SFT2D2 SFXN1 SGCE SGMS2 SGPL1 SGPP1 SH3GLB1 SH3PXD2B SIDT2 SIPA1L3 SKA3 SLAIN2 SLC12A6 SLC16A9 SLC17A5 SLC20A1 SLC20A2 SLC22A5 SLC23A2 SLC26A2 SLC29A1 SLC2A1 SLC2A13 SLC31A1 SLC31A2 SLC33A1 SLC35D1 SLC35D2 SLC35E1 SLC35F2 SLC38A1 SLC38A2 SLC39A1 SLC39A14 SLC39A8 SLC39A9 SLC41A1 SLC43A1 SLC44A2 SLC49A4 SLC4A7 SLC5A3 SLC6A6 SLC6A8 SLC71A2 SLC7A1 SLC7A11 SLC9A1 SLC9A6 SLC9A7 SLC9B2 SMAD3 SMG1 SMG7 SMIM13 SNRPB SNTB2 SNX14 SNX19 SON SORL1 SPAST SPEN SPPL2A SPPL3 SPTBN1 SPTLC1 SPTLC2 SRP72 SRPRA SRPRB SSH1 SSR1 SSR3 SSRP1 STARD3NL STC2 STEAP3 STOM STRAP STT3B SUCO SUDS3 SUMF2 SUN1 SUPT4H1 SUPT5H SURF4 SUSD6 SV2A SYNGR2 SYNGR3 SYPL1 SYS1 SYVN1 TAB2 TACC1 TAF9B TAP2 TAPBP TASOR TASOR2 TBC1D14 TBL2 TBPL1 TCF20 TCTN1 TCTN3 TFPI TFPI2 TGFA TGFB1 TGFBR1 TGOLN2 THBS1 TIMP1 TIMP2 TJP1 TLCD3A TLCD4 TM4SF1 TM7SF3 TM9SF4 TMBIM1 TMBIM6 TMED10 TMED2 TMED4 TMED7 TMEFF1 TMEM106C TMEM109 TMEM123 TMEM127 TMEM131 TMEM131L TMEM158 TMEM165 TMEM181 TMEM185B TMEM192 TMEM200A TMEM201 TMEM214 TMEM245 TMEM248 TMEM33 TMEM35B TMEM38B TMEM41A TMEM43 TMEM59 TMEM87B TMEM9B TMTC3 TMUB2 TMX1 TMX4 TNFRSF10D TNFRSF12A TNFRSF1A TNFRSF6B TNKS TNKS2 TNPO1 TNRC6B TOR1AIP1 TOR1AIP2 TOR1B TRAM2 TRHDE TRIO TRRAP TSPAN3 TSPAN5 TTL TTYH2 TUSC3 TWSG1 TXNDC11 TXNDC12 TXNDC5 UBAC2 UBR4 UGCG UGGT1 UGP2 UGT8 ULBP3 UNC5B UQCRC2 USO1 USP31 UTP4 UXS1 VAPA VCAN VCL VCPIP1 VDAC1 VEZF1 VGF VIPR1 VIRMA VOPP1 VPS13C VPS35 WARS1 WASF2 WDR82 WLS XKR8 XRN2 YBX2 YIF1B YIPF3 YIPF4 YIPF6 ZBTB38 ZBTB44 ZCCHC2 ZDHHC18 ZDHHC3 ZDHHC4 ZDHHC7 ZDHHC9 ZEB1 ZFHX3 ZFP90 ZFR ZKSCAN1 ZNF146 ZNF280B ZNF292 ZNF318 ZNF395 ZNF462 ZNF496 ZNF562 ZNF609 ZNF652 ZNF697 ZNF8 ZNF853 ZZZ3

Column: 41388_2025_3449_MOESM1_ESM.xlsx-DBP_down-gene
Genes (1308): AAR2 AARS1 ABCE1 ABLIM1 ABR ACADM ACAT2 ACLY ACSF3 ACSL4 ACTR3 ACTR6 ADAR ADCK1 ADD1 ADGRL2 ADNP2 ADSL AEBP2 AFF2 AGAP1 AGAP3 AGL AGO2 AGPAT4 AGPS AGRN AHCYL1 AIF1L AIG1 AKR1B1 AKT1 AKT1S1 AKT2 AKT3 ALDH1A2 ALDH1B1 ALDH3A2 ALDH9A1 ALKBH8 AMBRA1 AMD1 AMOT AMPD2 AMZ2 ANAPC2 ANK2 ANK3 ANKRD11 ANKRD17 ANKRD52 ANKS6 ANP32A ANP32E ANXA7 AP1S3 AP3M1 AP5M1 APOO APPL1 ARF3 ARFGAP2 ARFRP1 ARHGAP5 ARHGEF10 ARHGEF2 ARID1A ARID5B ARIH1 ARIH2 ARL15 ARL5B ARL6IP5 ARL8B ARPC2 ARPC5 ARPC5L ARPP19 ARRB2 ARRDC1 ASB8 ASF1A ASPG ATF2 ATG3 ATP11C ATP13A2 ATP5F1A ATP5MC3 ATP5PB ATP5PF ATP6V0A2 ATP6V1A ATP6V1C1 ATXN10 ATXN1L ATXN7L3B AUTS2 AZIN1 BABAM2 BACH2 BAHCC1 BAIAP2 BARD1 BAX BAZ2A BCAR1 BCAS2 BCAT1 BCAT2 BCCIP BCL7A BCL9L BCLAF1 BCOR BCR BLMH BMPR2 BNC2 BOP1 BORCS5 BRCC3 BRD1 BRD3 BRD9 BRF1 BRIP1 BRMS1L BROX BRSK2 BTG2 BUB3 BZW1 BZW2 C11orf58 C19orf25 C1QBP C21orf91 C3orf38 C4orf46 C5orf24 CABIN1 CACNA1H CACUL1 CAD CALD1 CALM1 CALM3 CAMKK2 CAND1 CAPN15 CAPN2 CAPNS1 CAPZA1 CAPZB CARS1 CASP2 CAST CBFB CBLB CBR1 CBX3 CBX6 CCAR2 CCDC6 CCDC85C CCDC86 CCNA2 CCNG1 CCT2 CCT3 CCT7 CDC123 CDC25A CDC27 CDC34 CDC37 CDC42SE1 CDCA7 CDH12 CDK12 CDK14 CDK2AP1 CDK6 CDKAL1 CDV3 CEP170 CEP170B CEP44 CERK CERT1 CFL1 CGGBP1 CHAC2 CHAF1A CHCHD3 CHD7 CHLSN CHML CHMP1A CHMP2B CHTOP CIAO2A CIC CILK1 CLASP2 CLN6 CLNS1A CLPB CLUH CMIP CNOT6 CNTNAP2 COA7 COL18A1 COL3A1 COL4A1 COL4A2 COMMD2 COPA COPZ1 CPE CPOX CPSF2 CPSF6 CRTC1 CRTC2 CRY2 CS CSDE1 CSNK1A1 CSNK1G2 CSNK1G3 CSNK2A1 CSTB CSTF2 CTBP1 CTBP2 CTNNB1 CTR9 CTTN CTTNBP2NL CUX1 CXADR CYB5A CYB5B CYCS D2HGDH DAB2IP DACH1 DAG1 DAZAP1 DBF4B DCAF13 DCAF7 DCP2 DCTN1 DCUN1D4 DDHD1 DDX18 DDX20 DDX21 DDX5 DEGS1 DEK DENND1A DENND4B DENND6A DEPDC1 DESI1 DESI2 DHCR24 DHX15 DHX36 DHX9 DIMT1 DIP2C DISC1 DLD DMXL1 DNAAF5 DNAJA2 DNAJB6 DNAJC11 DNAJC5 DNAJC7 DNMT3A DOT1L DPP8 DR1 DROSHA DSCC1 DTD2 DTL DTNA DYNLL1 DYNLL2 DYRK3 E2F4 EBF3 ECHDC1 ECT2 EDC3 EDF1 EDIL3 EEF1D EEIG1 EFR3A EGLN2 EHD1 EHMT2 EID1 EIF1AX EIF2AK1 EIF2S3 EIF3J EIF4A3 EIF4B EIF4EBP2 EIF4G2 EIF4G3 EIF5A ELAVL1 ELL ELOC ELP2 EMC1 EML1 EN2 ENAH ENO1 ENY2 EP300 EPB41 EPB41L3 EPHA2 EPHA3 EPHA7 ETNK1 EVI5 EVI5L EVL EWSR1 EXD3 EXOC2 EXOC4 EXOC5 EXOC6B EXOC7 EXOC8 EYA1 FAHD1 FAM117B FAM120A FAM13B FAM193A FAM53B FAR1 FAR2 FARP2 FASN FASTK FBN2 FBRS FBRSL1 FBXL19 FBXL3 FBXO28 FBXO33 FBXW11 FCHO2 FDFT1 FHL1 FIGN FKBP1A FKBP4 FKBP5 FKTN FNIP1 FOXN3 FOXO1 FRAS1 FRMD5 FRS2 FTO FUBP3 FUS G3BP1 G6PD GABPA GAK GALNS GALNT2 GANAB GAREM1 GAS1 GAS6 GATAD2A GDI1 GDI2 GFM1 GGCT GGPS1 GHITM GIGYF2 GINS1 GJA1 GLCCI1 GLI4 GLO1 GLRX5 GLUL GLYR1 GMFB GNA11 GNAI3 GNB4 GNG5 GNPTAB GOPC GOSR1 GPC6 GPI GPR180 GPRIN3 GRB10 GREB1L GRK2 GRK6 GRSF1 GSE1 GSPT1 GSTP1 GTF2A1 GTF2A2 GTF3C1 GTF3C2 GTF3C6 GTPBP2 GTSE1 GUCY1B1 GUK1 GXYLT2 H1-3 H2AC11 H2AC20 H2AC4 H2AZ1 H2AZ2 H2BC11 H2BC26 H2BC4 H3C10 H3C2 H4C1 H4C2 H4C3 H4C4 H4C8 HCFC1 HDAC1 HDAC4 HEATR1 HEATR5A HELLS HELZ HEY1 HGH1 HIPK2 HIRA HK1 HM13 HMG20A HMGB1 HMGCS1 HMGN3 HMGN4 HNRNPA0 HNRNPA3 HNRNPAB HNRNPC HNRNPD HNRNPDL HNRNPM HNRNPR HOMEZ HOOK1 HOXA1 HOXA10 HOXA13 HOXA5 HOXB13 HOXB3 HOXB6 HOXB9 HOXD10 HS6ST2 HSBP1 HSD17B4 HSF2 HSPA1B HSPA4L HSPD1 HSPE1 HSPH1 HUS1 HUWE1 ICE1 ID2 ID4 IDE IDI1 IFT140 IFT54 IGF2BP1 IGF2R IGSF3 IGSF9B IKZF5 ILF3 INF2 INIP INO80D INPP5A INSIG1 INTS1 INVS IP6K1 IPO8 IQSEC1 IREB2 IRS4 ISOC1 ITGA3 IVD JARID2 JMY JPT2 JRK JUP KAT2A KBTBD6 KCNIP2 KCTD3 KDM1B KDM4B KDM5B KDM5C KIAA1958 KLC1 KLF12 KLHDC4 KLHL11 KLHL12 KLHL23 KLHL9 KMT2D KPNA2 KRR1 LAGE3 LAMA4 LAMA5 LAP3 LARP4 LARP4B LARS1 LDHA LEF1 LETMD1 LIN28B LIN7C LLPH LMNB1 LONP2 LPP LRATD2 LRBA LRCH4 LRIG2 LRPAP1 LRPPRC LRRC41 LRRC58 LRRC59 LRRC8C LRRFIP1 LSM5 LSS LUC7L2 LYRM7 MACF1 MACROD1 MACROH2A1 MAD1L1 MAFK MAML1 MAML3 MAN1A2 MAP2K6 MAP3K21 MAP3K5 MAP3K7 MAP4K5 MAPK1 MAPK1IP1L MAPRE1 MAPRE2 MARCHF6 MARCKS MARK2 MAT2A MATR3 MAU2 MAX MBD3 MBNL3 MCC MCCC2 MCL1 MCM6 MCM9 MCMBP MDFIC MDM2 ME2 MED14 MED22 MED28 MEGF8 MEIS2 MEN1 METTL16 MFF MICAL3 MICU1 MIDEAS MIMS2 MINDY2 MIS18A MLF2 MLLT3 MLXIP MMADHC MMP24OS MOB1A MOGS MPC1 MPC2 MPV17 MRPL18 MRPL20 MRPL3 MRPL35 MRPL42 MRPL50 MRPL9 MRPS21 MRPS30 MSI2 MT-CO1 MT-CO3 MT-CYB MT-ND2 MT-ND5 MTCL2 MTG1 MTMR2 MTR MXD1 MYH10 MYO6 MZT2B NAA25 NAA40 NACC2 NAF1 NAP1L1 NAP1L4 NARF NARS1 NARS2 NCAPD3 NCBP1 NCDN NCKAP1 NCLN NCOR2 NCS1 NDC1 NDFIP2 NDST1 NDUFA10 NDUFB2 NDUFS1 NEIL3 NEK4 NEK6 NFATC2IP NFATC3 NFIA NFIX NHLRC2 NIBAN2 NID1 NIF3L1 NIN NLN NOP10 NOP9 NPIPA1 NPLOC4 NPTN NR2C2 NR2F2 NR3C1 NR6A1 NREP NRP1 NSD1 NSF NSL1 NSUN3 NT5C3B NTM NUBPL NUCKS1 NUDCD3 NUDT3 NUDT5 NUFIP2 NUP153 NUP155 NUP160 NUP43 NUP50 OAT OGFOD1 OGT ONECUT2 OSBPL3 OSBPL5 OSGIN2 OTUD6B OXSR1 PA2G4 PABPC4 PACS2 PAFAH1B1 PAICS PAK4 PAM16 PANK3 PAPOLA PAQR6 PARP1 PBX1 PCDH7 PCDH9 PCGF3 PCGF5 PCGF6 PCNA PCNP PCNX1 PDCD6 PDCD6IP PDHA1 PDK3 PDLIM5 PDS5B PELI2 PEMT PEPD PEX26 PFAS PFKL PGGT1B PGK1 PHACTR2 PHACTR4 PHB1 PHC3 PHF19 PHF2 PHF20L1 PHF21B PHF6 PHYKPL PIEZO1 PIGM PIGQ PIK3C2A PIK3R3 PIP4K2A PIP5K1C PISD PJA2 PKD1 PKIG PKN2 PLAG1 PLEKHA3 PLEKHB2 PLS3 PLSCR1 PLXNA1 PLXNB2 PMEPA1 PMF1 PNO1 POGK POLA1 POLE3 POLR2K POLR3F POU2F1 POU3F2 POU4F1 POU6F1 PPA2 PPAT PPCDC PPFIA1 PPHLN1 PPIL2 PPP1R2 PPP1R37 PPP2R1B PPP3CA PPP3CB PPP4C PPP4R2 PPP5C PRAME PRDM6 PRDX3 PRDX6 PRKAA2 PRKAR2B PRKDC PRKG1 PRMT2IP PRMT6 PRPF40A PRPS2 PRRC1 PRRC2A PRTG PSKH1 PSMA1 PSMB2 PSMC4 PSMD1 PSMD12 PSME3 PSMG1 PTDSS2 PTGR3 PTP4A3 PTPN18 PTPRG PTPRS PTPRU PUM1 PUM3 PWWP2B PXN QSER1 QTRT2 R3HDM1 RAB10 RAB11A RAB18 RAB40C RAB4A RAB5A RAB5C RAB6A RAB8A RABGAP1L RABIF RABL3 RAD18 RAD23B RAD51AP1 RAD54L2 RADX RAI1 RALGAPA1 RALGAPA2 RALGDS RANGAP1 RAP1A RARB RASA3 RASAL2 RBBP4 RBBP6 RBBP9 RBFOX2 RBM12 RBM14 RBM15 RBM23 RBM28 RBM39 RBMS2 RBPJ RCC2 RCOR1 RELT REPIN1 RFC3 RFWD3 RGS12 RHOBTB3 RHOQ RMND5A RMP24 RMP64 RNF138 RNF150 RNF2 RNF40 RNF5 RO60 ROBO1 RPE RPF2 RPLP0 RPRD1A RPRD1B RPS23 RPS27L RPS28 RPS6KA2 RPS9 RRM2 RRP15 RSRC1 RSU1 RTF1 RTL10 RTL8C RXRA SALL1 SAMD11 SAMHD1 SASS6 SATB2 SBF1 SBNO2 SCAF11 SCAF4 SCARB1 SCLY SCYL1 SDC3 SDHC SDK2 SEC16A SEC22C SEC23A SEC23IP SEPTIN11 SEPTIN2 SEPTIN8 SEPTIN9 SERBP1 SERP1 SF3A1 SF3B1 SF3B3 SFT2D2 SFXN1 SH3BP2 SH3BP4 SH3GL1 SH3GLB1 SH3RF3 SHANK3 SHB SHQ1 SIKE1 SIMC1 SIN3A SIN3B SINHCAF SIVA1 SIX1 SIX4 SKAP2 SKI SKIC3 SKP2 SLC10A7 SLC11A2 SLC19A1 SLC1A3 SLC1A5 SLC20A1 SLC22A31 SLC23A2 SLC25A13 SLC25A22 SLC25A39 SLC25A5 SLC30A9 SLC35A4 SLC38A10 SLC44A1 SLC6A15 SLC75A1 SLC7A1 SLC7A11 SLCO4A1 SLIT2 SLX9 SMAD2 SMAD5 SMAD9 SMAP2 SMARCA5 SMARCAD1 SMARCC1 SMARCE1 SMG5 SMG7 SMIM15 SMIM30 SMN1 SMPD4 SMYD2 SNAP23 SND1 SNRNP200 SNRNP27 SNRNP70 SNRPC SNRPD3 SNRPE SNX1 SNX17 SNX18 SOAT1 SOCS4 SOD2 SOS1 SOX4 SOX6 SPON1 SPPL2B SPRYD4 SQLE SRBD1 SRCAP SREBF2 SRI SRP9 SRPK2 SRSF1 SRSF10 SRSF2 SRSF3 SRSF6 SRSF7 SRSF8 SRSF9 SS18 SSBP3 SSBP4 SSU72 ST13 ST6GALNAC3 STAG1 STAMBP STK39 STK40 STRBP STRN STX12 STX2 SUB1 SUCLG2 SUFU SUGT1 SUZ12 SYNJ2 SYNJ2BP SYT1 TAF2 TAF4B TARS3 TBC1D16 TBC1D22A TBCD TBL1XR1 TBL3 TCEAL8 TCEANC2 TCERG1 TCF20 TCF25 TCF3 TCF7 TCHP TDP2 TEDC1 TENT4A TENT4B TET3 TFAM TFCP2 TFDP1 TFRC THOC2 THUMPD3 TIA1 TIAM1 TIMM10B TIMM13 TIMM23 TLE4 TLK1 TMA7 TMEM126B TMEM161A TMEM165 TMEM167A TMEM177 TMEM18 TMEM184B TMEM250 TMEM263 TMEM65 TMPO TMT1A TNC TNK2 TNPO1 TOMM34 TPCN2 TPD52L1 TPGS2 TPRA1 TRA2B TRABD TRAF2 TRAF3 TRAPPC1 TRAPPC6B TRAPPC8 TRAPPC9 TRIB1 TRIM14 TRIM2 TRIM27 TRIM28 TRIM33 TRIM37 TRIM8 TRMT10C TRMT61A TRUB1 TSEN15 TSEN2 TSLIG2 TSNARE1 TSNAX TSPYL1 TTC1 TTC28 TTC38 TTC4 TTL TTLL5 TUBB4B TXNRD1 U2AF2 U2SURP UBA1 UBA2 UBAP2 UBAP2L UBE2D3 UBE2E1 UBE2E2 UBE2G2 UBE2K UBE2L3 UBE2N UBE2R2 UBE3C UBP1 UBQLN1 UBQLN4 UBR4 UBXN8 UCHL3 UCK1 UHMK1 UNC5C UNG UNK UPF1 UQCR10 URB2 USB1 USP13 USP14 USP33 USP47 USP6NL USP9X UTP15 VAMP2 VAPB VAV2 VBP1 VCAN VCP VDAC3 VMA21 VPS26A VPS35 VPS37C VPS41 VTI1A VTI1B WAPL WARS2 WASL WDFY3 WDR1 WDR35 WDR36 WDR4 WDR41 WDR45B WDR77 WDR82 WDR89 WEE1 WNT5A XPO6 XRCC5 XRCC6 XRN1 XYLT2 YBX3 YDJC YOD1 YWHAB ZBED5 ZBTB44 ZBTB45 ZBTB6 ZBTB7A ZC3H13 ZC3H3 ZC3H4 ZC3H7B ZC3HAV1 ZCCHC3 ZCCHC8 ZDHHC17 ZDHHC6 ZDHHC8 ZFHX4 ZFPM1 ZFPM2 ZFTRAF1 ZFYVE21 ZHX1 ZIC2 ZIC3 ZKSCAN8 ZMIZ1 ZMYM1 ZMYM2 ZNF121 ZNF207 ZNF22 ZNF24 ZNF281 ZNF318 ZNF326 ZNF35 ZNF354A ZNF398 ZNF444 ZNF483 ZNF503 ZNF516 ZNF562 ZNF589 ZNF608 ZNF644 ZNF664 ZNF678 ZNF7 ZNF704 ZNF717 ZNF787 ZNF791 ZNHIT6 ZRANB2 ZWILCH

Column: 41388_2025_3449_MOESM1_ESM.xlsx-MS_higher_in_treated-Gene_names
Genes (71): ACTB AFAP1 AHNAK2 ANXA1 BAG5 CCN1 CD44 CETN3 CLIC1 CLPTM1L CTAG1A DPYSL3 EFHD2 ENO1 FABP5 FDFT1 FLNC HMOX2 HSBP1 HSP90AA1 INA ITGA6 KRT18 LDLR MAGEA4 METAP2 MFAP1 MTERF3 NCEH1 NECTIN2 NIP7 NR2C2AP NUDCD1 OPA1 PHB1 PLAU PLGRKT POLR1G PRPS2 RAB21 RAB2A RHOC RMDN1 RRP9 RRS1 RTN4 S100A13 SERPINE1 SLC4A7 SPCS2 SQSTM1 STOML2 STX16 SYNCRIP TAPBP TATDN1 TBXT TIMM17A TMEM33 TMX3 TOMM7 TPX2 TRAM1 TRIM59 TUBB6 TWF1 UAP1 VAMP3 VASP WDR1 WDR43

Column: 41388_2025_3449_MOESM1_ESM.xlsx-MS_lower_in_treated-Gene_names
Genes (110): ABCD3 ABCF2 ACAD11 ADNP ALDH1A2 ALDH2 AMOT APP ARMCX3 ATG9A ATP6AP2 BMI1 CDH2 CDK2 CDKAL1 CKMT1A CLASP2 COPS3 COQ7 CPD CPNE1 CPVL CREB1 CSRP2 CTNNA1 CTNNB1 DCP1A DDX56 DHX57 DIS3 DNMT1 DPYSL5 DSP EIF2D ENAH EPB41 EXOC1 FAM50A FANCI FERMT2 GAA GLUL GTF2I H1-3 HDLBP HELLS IARS1 IDH2 IGF2BP1 IRF2BP2 IRS4 KDM3B LANCL1 MACROD1 MAGED2 MOV10 NCAPG2 NDRG1 NFXL1 NKRF NRDC NUB1 NVL PAPSS1 PARP1 PBK PDCD4 PDCL3 PDLIM1 PDXP PHF6 PKP4 PLD3 PLS3 POLA2 POU2F1 PPT1 PTPRF PYGL RBM34 REPIN1 RPL22L1 SCML2 SDF4 SLC12A2 SMC1A SMC4 SND1 SNX27 SRPK2 STAT3 TBXT TCF25 TELO2 TES TMT1A TOP2B TP53 TRIP12 TTF2 UNK USP24 USP9X WDFY1 XPC XRN1 ZNF24 ZNF503 ZNF512 ZNF768
